Gene lists read by software from the paper's tables and supplementary files (Rummagene). Names were converted to human gene symbols, whatever the organism studied; row order is not kept.

Genes (2301): A1BG A2M A2ML1 AAAS AAMDC AAR2 AARS1 ABCB6 ABCC3 ABCC4 ABCD1 ABCF1 ABCF2 ABCF3 ABHD12 ABHD14B ABHD17B ABLIM1 ACADVL ACAT1 ACBD5 ACIN1 ACLY ACOT11 ACOT13 ACOT7 ACOT9 ACOX3 ACP2 ACP3 ACSS2 ACTA2 ACTB ACTG2 ACTL6A ADA2 ADAM9 ADAMTS12 ADAMTSL5 ADAR ADD3 ADGRE5 ADH1B ADH1C ADH5 ADH7 ADI1 ADIPOQ ADISSP ADPGK ADSS1 AEBP1 AFAP1L1 AFAP1L2 AFG2A AFM AGFG1 AGL AGO2 AGPS AGR2 AGR3 AGT AGTRAP AHNAK AHNAK2 AHSA1 AHSG AIFM2 AIP AK3 AKAP8 AKAP8L AKR1B10 AKR1C2 AKR1C3 AKR7A2 ALAD ALB ALCAM ALDH18A1 ALDH1A1 ALDH1A3 ALDH1B1 ALDH1L2 ALDH2 ALDH3A1 ALDH3A2 ALDH3B1 ALDH4A1 ALDH7A1 ALDH9A1 ALG10 ALG5 ALG6 ALKBH1 ALOX12 ALOX12B ALOX15B ALOX5AP ALS2CL ALYREF AMBP AMFR AMPD3 ANAPC4 ANGPTL2 ANKLE2 ANO1 ANP32B ANP32E ANPEP ANXA1 ANXA8L1 AOC3 AP1M1 AP2B1 AP5Z1 APCS APEX1 API5 APMAP APOA1 APOA2 APOB APOBEC3F APOBEC3G APOL2 APOM APP AQR ARAF ARAP1 ARAP2 ARFGAP1 ARFGAP3 ARFGEF2 ARHGAP10 ARHGAP18 ARHGAP35 ARHGAP8 ARHGDIB ARHGEF1 ARHGEF10L ARHGEF12 ARHGEF2 ARHGEF37 ARHGEF5 ARID1A ARL3 ARLN ARMC6 ARMC9 ARMCX3 ARPC1A ARPC1B ARPP21 ARSA ARSB ARV1 ARVCF AS3MT ASAP2 ASCC1 ASCC2 ASF1B ASH2L ASL ASNS ASPA ASPH ASPM ASPN ATAD3A ATAD3C ATOX1 ATP11B ATP2B4 ATP2C1 ATP5ME ATP6V0A2 ATP6V1A ATP6V1C1 ATPAF1 ATRN ATXN2L AUP1 AVL9 AZGP1 AZU1 B2M B3GALT6 B3GAT3 BABAM1 BAG6 BAIAP2 BAP1 BAX BAZ1B BAZ2A BBOX1 BCAM BCAP31 BCAS2 BCCIP BCHE BCKDHA BCKDHB BCKDK BDH2 BGN BICD1 BICD2 BICDL2 BID BIN1 BLM BLNK BMP2K BOD1L2 BOLA1 BOLA2 BOP1 BPGM BPI BPIFA1 BPIFB1 BPIFB2 BPNT2 BRD3 BRD8 BRI3BP BRIX1 BROX BSG BTAF1 BTD BTN3A3 BUB3 BUD31 BYSL BZW2 C11orf98 C1QTNF6 C1S C1orf116 C1orf35 C5orf22 C6orf132 C7 CACYBP CAD CADM1 CADM3 CADPS2 CALB1 CALB2 CALCOCO1 CALHM6 CALML3 CALML5 CALR CAMK2G CAMP CAMSAP2 CAP2 CAPN1 CAPNS2 CAPRIN1 CARHSP1 CASK CASP1 CASP14 CASP6 CASP7 CASP8 CAST CAV1 CAVIN1 CAVIN2 CBR3 CCDC124 CCDC181 CCDC40 CCDC80 CCN2 CCNH CCNY CCT6A CD14 CD163 CD276 CD2BP2 CD46 CD59 CD5L CD63 CD81 CD9 CDA CDC123 CDC16 CDC42 CDC6 CDC73 CDH1 CDH11 CDH13 CDH3 CDH5 CDK1 CDK2 CDK4 CDK5 CDK5RAP2 CDK6 CDK7 CDK8 CDK9 CDKN2A CDO1 CDR2L CDV3 CEACAM1 CEACAM5 CEBPZ CELF1 CENPB CENPV CEP170 CEP250 CEP55 CEP70 CERS2 CES1 CES2 CFAP43 CFB CFD CFI CFL1 CFL2 CGAS CGNL1 CHCHD2 CHCHD6 CHD4 CHEK1 CHEK2 CHERP CHMP1A CHMP1B CHMP2A CHMP5 CHORDC1 CHST14 CIAO2A CIMAP2 CIP2A CISD2 CKAP4 CKAP5 CKB CKMT1A CKMT2 CLASP1 CLC CLCA4 CLDN1 CLEC3B CLIC3 CLIP1 CLN5 CLNS1A CLPTM1 CLPTM1L CLTA CLU CMA1 CMC2 CMPK2 CMTR1 CNFN CNIH4 CNN1 CNN2 CNNM4 CNOT1 CNOT10 CNOT12 CNOT2 CNOT4 CNOT9 CNPY2 COBLL1 COG3 COG4 COIL COL12A1 COL14A1 COL15A1 COL17A1 COL18A1 COL3A1 COL4A6 COL5A1 COL5A2 COL5A3 COL6A1 COL6A2 COL6A3 COL6A5 COL7A1 COLGALT1 COMMD3 COMTD1 COPE COPG1 COQ9 CORO1A CORO2A CORO7 COX6B1 COX7A1 CP CPA3 CPNE1 CPOX CPSF1 CPSF2 CPSF6 CPSF7 CPT2 CRABP2 CREB1 CRIP2 CRNKL1 CRNN CRTAP CRYAB CRYBG2 CRYL1 CRYZ CSNK1D CSNK2A1 CSRP1 CSRP2 CSTA CSTB CSTF1 CSTF2 CTBP2 CTDP1 CTHRC1 CTNNAL1 CTNNBL1 CTPS1 CTSC CTSD CTSH CTSL CTSS CTSZ CUBN CUL4A CUL5 CUL7 CUX1 CUX2 CWC22 CWF19L1 CXCL14 CXorf38 CYBA CYBB CYBC1 CYP1B1 CYP27A1 CYP2S1 CYP4F11 CYP4F2 CYP4F22 CYRIA CYRIB DAB2 DAD1 DAG1 DAGLB DAPK3 DARS2 DAZAP1 DBR1 DCK DCN DCPH1 DCUN1D1 DCXR DDAH1 DDAH2 DDOST DDX17 DDX18 DDX21 DDX23 DDX27 DDX39A DDX39B DDX3Y DDX41 DDX42 DDX46 DDX47 DDX49 DDX5 DDX50 DDX51 DDX54 DDX55 DDX56 DDX59 DDX60 DEK DENND2B DENND4A DERL1 DERL2 DES DGKA DGLUCY DHCR7 DHPS DHRS1 DHRS11 DHRS7 DHRS9 DHX15 DHX29 DHX32 DHX36 DHX38 DHX9 DIAPH3 DICER1 DIP2B DIPK2A DIS3 DIXDC1 DKC1 DLD DMD DMTN DNAJA1 DNAJA4 DNAJB11 DNAJB12 DNAJC10 DNAJC16 DNAJC19 DNAJC2 DNAJC5 DNAJC7 DNAJC9 DNASE2 DOCK11 DOCK7 DPH2 DPP3 DPP4 DPT DPY30 DRG1 DSC2 DSG2 DSG3 DSP DSTN DTNA DTWD2 DTX3L DTYMK DUSP10 DUSP14 ECE1 ECHDC2 ECM1 EDC3 EDC4 EDEM3 EDF1 EED EEF1AKMT4 EEF1E1 EEFSEC EFHD2 EFNB1 EFS EFTUD2 EGFR EHD2 EHD3 EHHADH EIF2AK2 EIF2S1 EIF2S3 EIF4A3 EIF4B EIF4G1 EIF4G2 EIF4G3 EIF5 EIF5B ELAC2 ELANE ELAVL1 ELAVL2 ELMO2 ELMO3 ELOB ELOC ELOVL5 EMC1 EMC2 EMC3 EMC4 EMC8 EMD EMG1 EML1 EML2 EML4 ENAH ENDOU ENG ENTPD1 ENY2 EPB41L3 EPHA1 EPHX1 EPHX2 EPM2A EPPK1 EPRS1 EPS8 EPS8L1 EPS8L2 EPX ERAL1 ERAP1 ERBIN ERCC3 ERGIC3 ERH ERLEC1 ESRP1 ETNK1 EVPL EWSR1 EXOSC2 EXOSC4 EXOSC6 EXOSC7 EXOSC9 F11 F12 F13A1 F5 FABP3 FABP4 FABP5 FADD FADS2 FAF2 FAM120C FAM135A FAM162A FAM177A1 FAM3C FAM3D FAM8A1 FARP2 FASTKD1 FASTKD2 FASTKD4 FAT2 FBL FBLN5 FBN1 FBP1 FBP2 FBXL20 FBXO2 FBXO6 FBXO7 FCGBP FCGR1A FCGR2A FCGR3A FDFT1 FDX2 FEM1B FERMT2 FERMT3 FHL1 FHL2 FHL3 FHOD1 FILIP1L FKBP10 FKBP2 FKBP3 FKBP9 FLII FLNA FLNB FLNC FMNL3 FMOD FMR1 FN1 FNBP1L FNDC3A FOSL2 FOXK1 FOXK2 FOXRED1 FPR1 FRMD4B FRYL FSCN1 FSTL1 FTSJ3 FUBP1 FUBP3 FUS FUT6 FXN FXR1 FYCO1 G3BP1 G3BP2 GAA GABARAPL2 GABPA GAL3ST4 GALC GALE GALK2 GALNS GALNT1 GALNT10 GALNT2 GALNT7 GANAB GAR1 GART GATAD2A GBP1 GBP6 GC GCA GCC2 GCLC GCLM GDA GDPGP1 GEMIN5 GFM1 GGCX GGH GGT5 GIGYF2 GIT1 GIT2 GJA1 GK GLA GLB1 GLRX GLRX5 GLS GLTP GLUL GMDS GMFG GMPR GMPS GNA11 GNAI1 GNAO1 GNAQ GNB1 GNB1L GNB4 GNG10 GNG12 GNG7 GNL1 GNL2 GNS GOLPH3 GOLT1B GOPC GORASP2 GOSR2 GPAA1 GPC6 GPD1L GPKOW GPN2 GPNMB GPR27 GPX2 GPX3 GPX7 GPX8 GRHL2 GRIPAP1 GRK2 GRWD1 GSDMC GSDMD GSDME GSK3B GSTA1 GSTA4 GSTM3 GSTO1 GSTT1 GTF2A2 GTF2B GTF2F1 GTF2F2 GTF2H4 GTF2I GTF3C1 GTF3C2 GTF3C4 GTF3C5 GTPBP1 GTPBP10 GTPBP4 GUCY1A1 GZMA GZMH GZMK H1-1 H1-10 H1-4 H1-5 H2AZ1 H2BC12 HACD3 HADH HAPLN1 HARS2 HAT1 HAUS5 HAX1 HBE1 HBS1L HCFC1 HCK HCLS1 HDAC2 HDAC3 HDAC8 HDHD2 HDLBP HEATR3 HEBP2 HERC6 HEXA HEXB HFE HGFAC HGH1 HK2 HK3 HLA-A HLA-C HLA-DMB HLA-DPB1 HLA-DQB1 HLA-DRA HLA-DRB5 HLA-F HM13 HMCES HMCN1 HMG20A HMGA1 HMGB1 HMGB2 HMGB3 HMGCL HMGCS1 HMOX1 HMOX2 HNRNPA0 HNRNPA1 HNRNPA2B1 HNRNPA3 HNRNPAB HNRNPC HNRNPDL HNRNPF HNRNPH1 HNRNPH2 HNRNPH3 HNRNPK HNRNPL HNRNPM HNRNPR HNRNPU HOMER2 HP HPRT1 HPS6 HPSE HPX HS1BP3 HSD17B11 HSD17B8 HSDL2 HSP90AB1 HSP90B1 HSPA12A HSPA13 HSPA1A HSPA1L HSPA2 HSPA5 HSPB1 HSPB6 HSPD1 HSPG2 HSPH1 HTATIP2 HTRA1 HTRA3 HYDIN HYI HYOU1 ICAM1 ICAM3 ICMT IER3IP1 IFFO2 IFI16 IFI30 IFI35 IFI44 IFIT1 IFIT2 IFIT3 IFITM3 IFT27 IGBP1 IGF2R IGFBP3 IGFBP7 IGFL1 IGLL5 IGSF3 IK IKBIP IL18 IL1RAP IL1RN IL36A IL36G IL4I1 ILF2 ILF3 ILK ILKAP IMP3 IMP4 IMPA2 IMPDH1 INF2 INPP1 INTS10 INTS11 INTS3 INTS8 IPO4 IPO7 IPO9 IPPK IRAK4 IREB2 IRF2BP2 IRF2BPL IRF3 IRF6 ISG15 ISG20 ISY1 ISYNA1 ITCH ITGA1 ITGA2 ITGA2B ITGA4 ITGA5 ITGAM ITGAV ITGAX ITGB2 ITGB4 ITGB5 ITIH4 ITIH5 ITPRID2 IVL JAG1 JCHAIN JMJD7 JPT2 JUNB JUND JUP KANK2 KANSL1 KCTD18 KDM2A KDM3B KDM8 KHDRBS1 KHSRP KIAA0930 KIAA1217 KIDINS220 KIF21A KIF21B KIF2A KIN KLC1 KLC2 KLC4 KLF4 KLHL22 KLK11 KLK12 KLK13 KLKB1 KNG1 KPNA1 KPNA2 KRT13 KRT14 KRT15 KRT16 KRT17 KRT19 KRT24 KRT4 KRT5 KRT6A KRT6B KRT6C KRT7 KRT75 KRT78 KRT82 KRTCAP2 KTN1 KYAT3 L2HGDH L3HYPDH LACTB LACTB2 LAGE3 LAMA4 LAMA5 LAMB2 LAMB3 LAMB4 LAMC1 LAMC2 LAMP2 LANCL1 LAP3 LARP1 LARP4 LARP7 LAS1L LBR LCLAT1 LCN1 LCP1 LCP2 LDB3 LEMD2 LENG8 LGALS3 LGALS3BP LGALS7 LGALS8 LGALS9 LGMN LHPP LIG1 LIG3 LIMA1 LIMS2 LIPA LMAN1 LMF2 LMNB1 LMO7 LMOD1 LOC102724594 LPA LPCAT1 LPCAT2 LPCAT3 LPGAT1 LPP LRATD2 LRCH1 LRG1 LRPAP1 LRRC15 LRRC25 LRRC59 LRRC8A LRRFIP2 LRRTM4 LSG1 LSM1 LSM12 LSM4 LSS LTBP2 LTF LTV1 LUC7L LUC7L2 LUC7L3 LUM LUZP1 LY6D LY75 LYAR LYN LYPD3 LYZ LZTR1 M6PR MAB21L4 MACF1 MAD1L1 MAGED2 MAGED4 MAGOHB MAGT1 MAIP1 MAK16 MAL2 MAN1A2 MAN1B1 MAN2B1 MANF MAOA MAOB MAP1B MAP2K1 MAP3K20 MAPK3 MAPKAPK2 MAPRE3 MATN4 MATR3 MB MBNL1 MBNL2 MCAM MCC MCEMP1 MCL1 MCM2 MCM3 MCM3AP MCM4 MCM5 MCM6 MCM7 MCRIP1 MCU MED1 MED16 MED23 MED24 MELTF MESD MEST METTL13 METTL15 MFAP4 MFAP5 MFN1 MFSD1 MGLL MGME1 MGST3 MICU1 MIEF1 MINDY1 MIX23 MLEC MLH1 MLXIPL MMP1 MMP10 MMP12 MMP14 MMP2 MMP8 MNDA MOGS MORC2 MORF4L2 MPC2 MPG MPO MPP1 MPZL1 MRE11 MRGPRF MRI1 MRM1 MRPL11 MRPL13 MRPL17 MRPL21 MRPL24 MRPL27 MRPL28 MRPL45 MRPS16 MRPS18B MRPS22 MRPS25 MRPS27 MRPS28 MRPS34 MRPS6 MRPS7 MRPS9 MRTO4 MSH2 MSH6 MSI2 MSMO1 MSN MSTO1 MTCL2 MTFP1 MTG2 MTHFD1L MTHFR MTIF2 MTM1 MTMR2 MUC21 MUC4 MUC5B MX1 MX2 MXRA5 MYBBP1A MYDGF MYG1 MYH10 MYH11 MYH14 MYH9 MYL1 MYL12B MYL6 MYL6B MYL9 MYLK MYO15B MYO19 MYO1B MYO1C MYO1E MYO5B MYO5C MYPN MZB1 MZT1 NAA30 NAB2 NACC1 NADK NADSYN1 NAGK NAMPT NAP1L1 NASP NAT1 NAT10 NAXD NBN NCALD NCAPD2 NCBP1 NCCRP1 NCF4 NCK1 NCKAP1L NCLN NCOA5 NCSTN NDRG1 NDRG2 NDRG4 NDST1 NDUFB10 NDUFV2 NECTIN4 NEDD1 NEFM NEGR1 NEK7 NENF NEU1 NFATC4 NFKB1 NFKB2 NFXL1 NFYC NIBAN1 NIBAN2 NID1 NIFK NIN NKX2-8 NLE1 NLN NLRX1 NMNAT1 NMT1 NNMT NOB1 NOC3L NOC4L NOL6 NOL7 NOL9 NOMO3 NONO NOP14 NOP2 NOP56 NOP58 NOP9 NOTCH1 NOTCH3 NPC1 NPC2 NPM1 NRDC NRF1 NRP2 NSA2 NSMCE4A NSUN2 NT5C3A NT5E NUB1 NUBP2 NUBPL NUCB1 NUCB2 NUCLEOLIN NUDCD1 NUDT1 NUDT21 NUF2 NUMBL NUP133 NUP155 NUP160 NUP188 NUP205 NUP210 NUP35 NUP43 NUP50 NUP54 NUP62 NUP85 NUP88 NUP93 NUP98 NXN NXT1 OAS1 OAS2 OAS3 OCIAD1 OCIAD2 ODF2 ODR4 OGFOD1 OGFOD3 OGFR OGN OLFM4 OLFML1 OLFML2B OLFML3 ORC3 ORM1 ORM2 ORMDL2 OS9 OSGEP OSGEPL1 OSTC OTULIN OXCT1 P2RX7 P3H1 P4HA1 P4HA2 PABPC4 PABPN1 PACSIN3 PADI1 PADI2 PAF1 PAFAH2 PAICS PAIP1 PAK1 PAK1IP1 PAK2 PALM PAM16 PAPOLA PAPSS1 PARL PARN PARP1 PARP14 PARP9 PARVA PARVG PATJ PATL1 PAX9 PAXBP1 PC PCBD1 PCCA PCCB PCDH1 PCID2 PCNA PCOLCE PCYT1A PDAP1 PDCD2 PDCD2L PDCD4 PDCD5 PDE4DIP PDHA1 PDIA3 PDIA4 PDIA5 PDIA6 PDK1 PDLIM3 PDLIM7 PDS5A PDXDC1 PEBP1 PEDS1 PELO PES1 PEX11B PEX14 PF4 PFDN2 PFKFB3 PFN2 PGAM5 PGD PGLYRP1 PGLYRP2 PGM2L1 PGM3 PGM5 PGP PHF14 PHF5A PHGDH PHIP PHKG2 PHLDB1 PHYHD1 PI4K2A PI4KA PIGS PIGT PIH1D1 PIK3AP1 PIK3CG PIK3R1 PIK3R4 PIN1 PIP4P1 PITPNM1 PKN1 PKP2 PKP3 PLA2G4B PLA2G4E PLAU PLBD1 PLBD2 PLCB4 PLCD1 PLCG2 PLD3 PLD4 PLEK PLEKHA7 PLEKHG3 PLIN4 PLOD1 PLOD2 PLOD3 PLPBP PLPP3 PLSCR1 PLTP PLXDC2 PLXNA1 PLXNB2 PLXNC1 PML PMM1 PMPCA PNN PNPT1 POF1B POFUT1 POGLUT1 POGLUT3 POGZ POLB POLD1 POLD2 POLDIP2 POLDIP3 POLE3 POLE4 POLR1B POLR1C POLR1G POLR2E POLR3D PON1 PON2 PON3 POP1 POSTN POU2F1 PPAT PPCS PPIB PPIC PPID PPIE PPIF PPIG PPL PPM1A PPM1G PPME1 PPP1CA PPP1CB PPP1CC PPP1R12C PPP1R14B PPP1R8 PPP2R2A PPP2R3C PPP2R5A PPP4C PPP4R2 PPP4R3A PPP4R3B PPP6R1 PPP6R3 PPT1 PPWD1 PRDX4 PRELP PRG2 PRG3 PRKAR2A PRKAR2B PRKCI PRKCSH PRKDC PRKRA PRMT1 PROM1 PRP4K PRPF19 PRPF38A PRPF38B PRPF39 PRPF4 PRPF40A PRPF6 PRPF8 PRPH PRPSAP2 PRR12 PRRC1 PRRC2C PRSS27 PRSS8 PRTN3 PSMB10 PSMB8 PSMB9 PSMD2 PSMD4 PSMD7 PSME2 PSME3 PSME4 PSMF1 PSPC1 PSPH PTBP1 PTBP3 PTCD1 PTDSS1 PTGDS PTGIS PTGR1 PTGS1 PTK2B PTK7 PTPN1 PTPN12 PTPN6 PTPRB PTPRC PTPRD PTPRE PTPRF PTRH2 PTRHD1 PTX3 PUF60 PUM1 PUM3 PUS1 PUS7 PWP2 PXDN PXMP2 PYCR1 PYCR2 PYCR3 PYGB PYGL PYGM QKI QNG1 QSOX1 QTRT2 RAB11FIP1 RAB11FIP5 RAB12 RAB25 RAB27B RAB29 RAB31 RAB32 RAB33B RAB38 RAB3A RAB3IP RAB43 RAB4B RAC1 RACGAP1 RAE1 RAI14 RALY RAN RANBP1 RANBP10 RANBP2 RANBP6 RANGAP1 RANGRF RAP1A RARRES2 RBBP4 RBBP5 RBBP7 RBM12 RBM14 RBM17 RBM22 RBM24 RBM27 RBM3 RBM39 RBM4B RBMS1 RBMX RBP1 RBPJ RCC1 RCC1L RCC2 RCN1 RCN3 RCOR1 RDH10 RECQL REEP3 REL RELA RELCH RENBP REPIN1 RFC2 RFC3 RFC4 RFC5 RFT1 RFX1 RHCG RHEB RHOA RHOC RHOT2 RICTOR RIGI RILPL1 RMDN3 RMND1 RMND5B RNASE2 RNASE3 RNASE6 RNASEH2B RNASEH2C RNF121 RNF2 RNF20 RNF213 RNF31 RNF39 RNF40 RNMT RNPS1 RO60 ROCK1 RPA1 RPF2 RPL26L1 RPL30 RPL35 RPL7L1 RPL8 RPN1 RPN2 RPRD1B RPS12 RPS26 RPS5 RPS6KA3 RPS6KA4 RRAD RRAS RRBP1 RRP1 RRP12 RRP7A RRP8 RRP9 RRS1 RSL1D1 RSU1 RTF1 RTKN RUFY3 RUSF1 RUVBL1 RUVBL2 S100A12 S100A14 S100A16 S100A2 S100A7 S100A8 S100A9 S100P SACK1A SAE1 SAFB SAFB2 SAMHD1 SAP30BP SART1 SART3 SBNO1 SBSN SBSPON SCEL SCFD1 SCPEP1 SCYL1 SDCBP SDCBP2 SDF2 SDF2L1 SDR9C7 SEC16A SEC23A SEC23IP SEC24A SEC24D SEC31A SEC61A1 SEC61B SEC62 SEC63 SEL1L SELENBP1 SELENOT SERPINA1 SERPINA6 SERPINA7 SERPINB1 SERPINB13 SERPINB2 SERPINB3 SERPINB4 SERPINB5 SERPINB6 SERPINB9 SERPINC1 SERPINE1 SERPINE2 SERPINH1 SET SF1 SF3A1 SF3A2 SF3B1 SF3B2 SF3B3 SF3B5 SF3B6 SFN SFPQ SFRP1 SFRP2 SFT2D3 SFXN1 SGCB SGCD SGCE SGTA SGTB SH2D1A SH3BGRL SH3GLB2 SH3PXD2B SHMT1 SHMT2 SIAE SIDT2 SIL1 SIPA1L3 SIRAL1 SIRPA SKAP2 SKIC2 SLAIN2 SLC12A4 SLC12A6 SLC12A9 SLC16A3 SLC1A5 SLC25A22 SLC25A29 SLC25A4 SLC2A1 SLC2A3 SLC30A1 SLC30A5 SLC30A7 SLC35E1 SLC38A1 SLC39A11 SLC39A14 SLC3A2 SLC44A2 SLC9A1 SLFN11 SLFN5 SLIRP SLK SLMAP SMAD3 SMARCA5 SMARCAL1 SMARCB1 SMC2 SMG9 SMS SMTN SMU1 SNAP47 SND1 SNRNP200 SNRNP40 SNRNP70 SNRPA1 SNRPB SNRPB2 SNRPC SNRPD3 SNRPE SNRPF SNTB1 SNTB2 SNU13 SNW1 SNX16 SNX18 SNX27 SNX3 SOAT1 SOD2 SOD3 SON SORBS1 SORBS2 SORBS3 SORT1 SP1 SP100 SP110 SPARC SPATS2 SPATS2L SPCS3 SPECC1 SPG21 SPIN4 SPINK5 SPINT1 SPOUT1 SPRR1A SPRR2A SPRR3 SPRYD3 SPTA1 SPTBN2 SQLE SRM SRP72 SRPK1 SRPK2 SRPRA SRPRB SRPX SRPX2 SRRM1 SRRT SRSF1 SRSF10 SRSF11 SRSF2 SRSF3 SRSF4 SRSF6 SRSF7 SRSF9 SRXN1 SSB SSR1 SSR4 SSRP1 SSU72 STARD7 STAT1 STAT2 STAU1 STBD1 STEAP3 STEEP1 STK25 STK4 STMN1 STT3A STX11 STX12 STX17 STX6 SUB1 SUCLG1 SUCLG2 SULT2B1 SUMF2 SUPT16H SUPT20HL1 SUPT5H SUPT6H SURF4 SURF6 SUZ12 SWAP70 SYMPK SYNCRIP SYNGR1 SYNM SYNPO2 SYPL1 SYTL1 SYVN1 TAB1 TACC2 TACSTD2 TAF15 TAF9 TAGLN TAOK2 TAP1 TAP2 TAPBP TARBP1 TARDBP TARS2 TBC1D2B TBCA TBL1XR1 TBL2 TBL3 TBXAS1 TCEA1 TCERG1 TCF25 TCIRG1 TCOF1 TDP2 TELO2 TERF2IP TESC TEX10 TF TFCP2 TFIP11 TFRC TGFB1I1 TGM1 TGM2 TGM3 THBD THBS1 THBS4 THEMIS2 THOC1 THOC2 THOC6 THOP1 THRAP3 THY1 TIAL1 TIGAR TIMM44 TIMMDC1 TIMP1 TIMP3 TINAGL1 TJP1 TLN1 TM9SF2 TMCO1 TMED2 TMED4 TMED5 TMED9 TMEM165 TMEM167A TMEM198 TMEM214 TMEM33 TMEM63B TMEM65 TMEM68 TMEM70 TMOD1 TMPRSS11B TMPRSS11E TMSB10 TMT1A TMTC3 TNC TNIK TNIP1 TNPO2 TNS1 TNS2 TNS3 TNXB TOLLIP TOM1L2 TOMM22 TOMM40 TOMM5 TOP1 TOP2A TOP2B TOR1A TOR1AIP2 TOR1B TOR3A TOR4A TP53 TP53BP1 TP53I3 TP53RK TP63 TPD52L1 TPM1 TPM2 TPM3 TPM4 TPMT TPP1 TPPP3 TPRG1 TPSB2 TRADD TRAM1 TRAPPC10 TRAPPC4 TRIM16 TRIM22 TRIM28 TRIM29 TRIM4 TRIO TRIP10 TRIP11 TRIP12 TRIP13 TRIP4 TRIP6 TRMT1 TRMT10C TRMT5 TRMT6 TRPV2 TSFM TSNAX TTC23 TTC9C TTI2 TUBA4A TUBB TUBB3 TUBB4B TXLNA TXN TXNDC12 TXNDC5 TXNRD1 TYMP TYMS U2AF2 U2SURP UACA UAP1L1 UBA6 UBAP2L UBE2J1 UBFD1 UBL4A UBLCP1 UBXN1 UBXN7 UCHL1 UCK2 UFD1 UGGT1 UMPS UPF1 UPK3BL1 UPP1 UQCC1 URB1 URB2 USP10 USP11 USP26 USP34 USP39 USP40 USP47 UTP18 UTP20 UTP4 UTP6 UTRN VAMP7 VANGL1 VAV1 VCAN VCL VKORC1L1 VMP1 VPS11 VPS16 VPS4A VPS4B VRK1 VRK2 VSIG10L VWA1 VWA5A VWF WARS1 WASHC1 WDFY1 WDHD1 WDR12 WDR18 WDR3 WDR33 WDR36 WDR4 WDR46 WDR70 WDR75 WFS1 WNT4 WNT5A WRNIP1 WTAP XAB2 XPO5 XPOT XPR1 XRCC1 XRN1 XRN2 XXYLT1 YARS2 YBX1 YES1 YKT6 YLPM1 YME1L1 YTHDC1 YWHAG YWHAH ZC3H11B ZC3H15 ZC3H4 ZC3H7B ZC3HAV1 ZC3HAV1L ZDHHC13 ZFPL1 ZFR ZG16B ZGRF1 ZHX2 ZMPSTE24 ZMYM2 ZNF185 ZNF207 ZNF503 ZNF560 ZNF598 ZNF638 ZRANB2 ZSWIM5
Column: 13073_2025_1465_MOESM2_ESM.xlsx-Table_S4-Unnamed_1

Genes (530): AARS2 ABCB6 ABCF1 ACO2 ACP1 ACP2 ACTA2 ACTG2 ADPGK ADRM1 ADSL AFF1 AGPAT1 AGR2 AHCYL1 AHCYL2 AK1 ALDH1A2 ALOX5 ALOX5AP AMPD3 ANP32B ANP32E ANXA3 ANXA4 AP1M2 AP1S1 AP3S1 APOBEC3G APOC1 APOOL ARF6 ARHGDIB ARHGEF6 ARIH2 ARPC1A ARSB ATP11B ATP13A1 ATP1B3 ATP6V1B2 ATP6V1D ATP6V1E1 ATP7A ATXN10 BAG5 BLVRB BMP2K BRAT1 BSDC1 BST1 BTF3L4 C19orf12 C4B CA2 CAP2 CAPZA2 CASP6 CBR1 CCDC124 CCDC88A CCT5 CD46 CD59 CD63 CDC42BPB CDC50A CDH11 CDK17 CFI CHKB CHMP4A CHORDC1 CKMT2 CLPP CLPTM1 CMTR1 CNN1 CNN2 CNOT12 COG3 COL14A1 COL16A1 COL7A1 COMMD5 COMT COPS3 COPS8 CORO7 COX6B1 COXFA4 CPNE8 CRTAC1 CRYL1 CSDE1 CSNK2B CSPG4 CTBP2 CTBS CTNNBL1 CTR9 CTSH CTSZ CTTN CTTNBP2NL CYB5A CYB5B CYBA CYBB CYP27A1 DBNL DCN DCTD DCTN5 DDB2 DDOST DDX19A DDX46 DDX6 DEGS1 DES DHCR7 DHRS4 DHX29 DLD DLST DNAJA1 DNAJB4 DNAJC11 DNM1L DOCK2 DOCK5 DRAP1 DSG1 DUSP23 DUT DYSF EEF1D EHD2 EIF2S1 EIF3I EIF3J EIF3M EMC3 EMC9 ENPP4 EOGT EPB41L3 EPHA2 ERI3 ERLEC1 F11R FABP4 FADD FAF1 FARSB FBP1 FERMT2 FERMT3 FGR FMNL1 FN1 FOCAD FOLR2 FOXK2 GALK1 GBP1 GCLM GDI2 GGCT GGT5 GIMAP1 GIPC1 GLIPR2 GLRX GLUL GMDS GMFG GNAI2 GNG2 GOSR2 GPAA1 GPRC5A GPX1 GRB2 GRHL1 GRK5 GYG1 GZMA HCK HDDC2 HINT3 HK3 HSD17B12 HSF1 HSP90B1 HSPB1 HSPG2 ICAM3 IDH2 IDH3G IL4I1 INPP5A INTS10 IQGAP1 ISG20 ISY1 ITGA4 ITGAM ITGAV ITGAX ITGB1 ITGB2 ITGB5 ITPRIP KIF13B KPNA3 KRT18 KRT9 KRTCAP2 LACTB2 LAMA4 LAMA5 LAMB2 LAMB4 LAMP2 LAMTOR2 LARP7 LCMT1 LCP2 LGALS9 LPA LRCH3 LRRC1 LRRFIP1 LTBP2 LYAR LZTR1 LZTS2 MANBA MAP2K3 MAPK14 MARCHF5 MCAM MCTS1 ME2 MECP2 MECR MED14 MED20 MEN1 METTL3 MFN2 MGAT2 MICAL1 MME MNDA MRC2 MRPL18 MRPL49 MRPS14 MRPS23 MRTO4 MSMO1 MSRA MTOR MVD MYH11 MYL9 MYO1C MYO1D MYO1G MYOF MZB1 NAA20 NAA35 NADK NAGA NCALD NCEH1 NCF2 NCF4 NCKAP1 NCLN NDRG2 NDUFA7 NDUFAB1 NDUFS2 NEMF NFU1 NHERF2 NID1 NID2 NIN NLE1 NLN NLRX1 NOL9 NQO1 NR2C2AP NRM NSFL1C NUDT19 NUDT21 NUP107 NUP155 NUP188 OARD1 OCIAD1 OGN P4HA2 PACSIN2 PALLD PARVG PBDC1 PCBP1 PDCL PDIA3 PDIA4 PDLIM3 PDLIM5 PDLIM7 PDPR PEX11B PHKA2 PIK3R1 PIP4K2A PIR PLCG1 PLD3 PLEC PML PNPLA6 POLR2B POLR2L PPCS PPIB PPIL2 PPIL3 PPM1A PPP1R10 PPP1R14B PPP2R2A PPP2R5D PPP4R1 PPP4R2 PPP6R1 PPP6R3 PRDX4 PRDX6 PRKCD PRKCH PRPF38A PSAP PSMD1 PTGFRN PTPN2 PTPN23 PTPN6 PTPN9 PTPRC PWP1 PYCARD RAB11B RAB14 RAB21 RAB22A RAB27A RAB27B RAB38 RAB4A RAB4B RAB5C RAB9A RAC2 RAI14 RAP2B RAP2C RBFOX3 RBPJ RCOR1 REEP5 REEP6 RFT1 RHOC RMND1 RNF2 RPL13A RPL14 RPL19 RPL30 RPL35A RPL7L1 RPS24 RPS25 RPS26 RPS6KA3 S100A12 S100A6 SACK1F SAT2 SCARB2 SCFD1 SEC13 SEC16A SEC24D SEPTIN10 SEPTIN5 SERPINE1 SERPINF1 SET SF3A1 SF3B6 SH3BGRL3 SHMT1 SHPRH SIDT2 SIGMAR1 SIN3A SIRPA SIRT2 SKIC8 SLC25A1 SLC25A20 SLC25A4 SLC27A1 SLC2A3 SLC30A7 SLC37A4 SLC4A1AP SLC9A1 SLMAP SMC3 SMG9 SMPDL3B SNRPB SNX1 SNX15 SNX17 SOD3 SPECC1L SPRR2D SPTLC1 SRP54 SRPK1 SRPX2 SSH3 SSR1 STAB1 STAM2 STAT5A STAU1 STEAP2 STK38L STT3B SUCLG1 SUGP1 SUOX SURF6 SWAP70 SYNE3 TACO1 TAF6 TAF9 TAGLN TARS2 TATDN1 TBCA TECR TGFB1I1 TGFBRAP1 THEMIS2 THNSL1 THOC6 THRAP3 TJP2 TLN2 TMEM167A TMEM198 TNFAIP8 TNFRSF6B TNS1 TOP1 TOR1AIP2 TPM1 TPM2 TPSB2 TRAPPC6B TRMT5 TRMT6 TSC22D4 TSLIG1 TSPAN14 TUBA4A UBA7 UBE2D3 UBL5 UCHL3 UCHL5 UFC1 UNC13D UPP1 UQCRC1 UROD USP4 USP47 USP7 UVRAG VBP1 VCAN VDAC1 VPS11 VPS13C VPS41 VPS52 VTI1B VWA1 WASL WDFY1 WDR59 WDR91 WLS WRNIP1 YIF1A YLPM1 YWHAH ZBTB33 ZGRF1 ZNF587B ZNF638
Column: 13073_2025_1465_MOESM3_ESM.xlsx-Table_S6a-Table_S6a_A_list_of_proteins_whose_abundance_is_associated_with_prognosis_based_on_proteomic_data

Genes (499): AAAS ABCA13 ACAT1 ACP5 ACTA2 ACTR1A ADA ADPGK AGL AHCYL1 AIFM1 ALDH7A1 ALG5 ANO6 AP1B1 AP5M1 APEH ARF6 ARHGAP10 ARHGAP30 ARHGDIB ARPC5L ARPP19 ARVCF ASAH1 ASCC2 ATAD1 ATP2A3 ATP6AP1 ATP6V1B2 ATP6V1G1 B2M BAG5 BCAT1 BCCIP BCL2L2 BIRC6 BRD3 BST1 C6orf47 CALD1 CALM1 CASP1 CC2D1B CCAR2 CCDC25 CCZ1B CDC23 CDC42BPB CEP55 CFAP43 CLCN7 CLEC2B CLIC4 CLNS1A CLTA CLU CNDP2 CNN2 CNOT7 COL11A1 COL1A2 COL3A1 COL4A1 COL6A1 COL6A2 COL6A3 COLGALT1 COMT COPE COPG1 COPS4 COX20 COX5A CP CPSF7 CRYL1 CSK CSNK1G3 CSTB CTHRC1 CTSA CTSH CTSK CTSS CTSZ CTTN CTTNBP2NL CYB5A CYB5R3 CYFIP2 CYP27A1 DAZAP1 DCN DDOST DDX17 DDX23 DHCR7 DHRS4 DHRS7 DHX29 DLAT DNAJB6 DNAJC16 DNASE2 DNPEP DOCK9 DOK3 DPCD DPYSL3 DRG2 DSTN DYNC1H1 ECHDC1 ECSIT EDEM3 EEF1A2 EEF1G EIF2B5 EIF5 ELAVL1 ELMOD2 ELP3 EMILIN2 EML1 EML2 ENPEP EPS8L1 EPS8L2 ERLIN2 ETFDH ETHE1 EXOC2 EXOC5 EXOC8 EXOSC6 F13A1 FADD FAF1 FAM120B FAR1 FBN1 FBXO28 FBXO7 FERMT3 FKBP1A FLII FNTB FUBP1 FUBP3 GALK1 GAR1 GFPT1 GGT1 GJA1 GLMN GLRX3 GMPPA GMPR2 GNL1 GNS GOLGA2 GPC6 GPNMB GPX1 GPX8 GRB2 GSK3B GSR GSTK1 GTF2B GTF2H4 HBS1L HDAC2 HDLBP HEBP2 HEXA HLA-C HMG20A HMGCL HMOX2 HS1BP3 HSD17B4 HSDL2 HSP90B1 HSPA12A HSPA4 HSPA9 HYOU1 IDH2 IFI30 IL4I1 IMMT IMP3 IMPA2 INPP5A INTS10 INTS3 INTS9 IRF2BPL ISG20 ITGB2 ITPA KATNA1 KCTD12 KIAA0930 KIDINS220 KIF3B KLC1 KLC2 LAMA4 LAMB1 LAMB2 LAMC1 LEMD2 LGALS1 LGALS9 LIMK1 LMAN2L LPA LRPPRC LRRC1 LSM1 LSM4 LUM LYN LYZ LZTR1 MACF1 MAK16 MAN2A1 MANBA MAP4K5 MAPK1 MAPK8 MARCHF5 MATR3 MBNL1 MED15 MED23 MFAP1 MFN1 MFSD1 MLXIPL MME MORC2 MPST MRC2 MRPL1 MRPL21 MRPL23 MRPL44 MRPL46 MRPS11 MRPS27 MSRA MTFP1 MTIF2 MVB12A MYD88 MYH11 MYO18A NAA20 NACA NADSYN1 NBEAL2 NCBP1 NCF4 NCKAP1 NCKAP1L NCSTN NEK9 NEMF NEO1 NF2 NME1 NMRAL1 NNMT NOP58 NRAS NUBP1 NUDT1 NUMA1 NUP160 NUP188 NUP43 OLFML1 OLFML3 ORMDL2 OSBP P3H1 P4HB PABPN1 PAPOLA PAPSS2 PARVG PCMT1 PCOLCE PDCD6 PDIA4 PDLIM4 PEF1 PEX11B PGA4 PHF5A PHGDH PIR PITPNB PLCB2 PLD3 PLEK PLIN3 PLXNB2 PNN PNPT1 POLE4 POLR1E POLR2A POLR3D POSTN PPIL2 PPM1A PPME1 PPP2CB PPP2R2A PPP2R3C PPP2R5A PPP2R5C PPP2R5D PPP3CA PPP6R2 PRDX4 PRKAB2 PRNP PRPS1 PSMA4 PSMD10 PSMD9 PSME4 PSMG4 PTCD3 PTGES2 PTPN12 PTPN2 PTPN6 PTPN9 PTRHD1 PURB PXDN QRICH1 RAB14 RAB2B RAB3GAP1 RAB6A RANGAP1 RCL1 RCOR1 RDH11 RECQL REEP6 REL RGL2 RHOC RILPL1 RMND1 RNF181 RNPS1 RPA2 RPL11 RPL18 RPL35 RPL7A RPLP1 RPS15A RPS17 RPS2 RPS27 RPS3 RSL1D1 RXRA SACK1F SACK1H SCARB1 SCFD1 SCPEP1 SDHD SEC11C SEC24A SEC62 SEPTIN8 SERPIND1 SERPINF1 SERPING1 SF3B1 SGPL1 SHMT2 SIGLEC1 SIK3 SIN3A SLC25A1 SLC25A19 SLC27A4 SLK SMARCB1 SMPDL3B SMU1 SMYD5 SNX2 SNX3 SNX9 SON SORD SORT1 SPATS2 SPCS2 SPECC1L SPTB SREBF2 SRP54 STAP2 STAT5A STK38L STK4 STRN3 STXBP5 SUPT16H SURF6 SYNCRIP SYNE2 SYNGR1 SYNM TAB1 TACSTD2 TAX1BP3 TBC1D10A TBC1D10B TBC1D5 TBL1XR1 TCP1 TF THBS2 TIMM9 TIMP3 TJP1 TJP2 TK2 TLR2 TLR8 TM9SF3 TMED8 TMEM101 TMEM165 TMUB1 TMX1 TNFAIP8 TOMM5 TOR1B TRAP1 TRAPPC5 TRAPPC6B TRIM65 TRIOBP TRIP10 TRIP11 TRMT5 TSFM TSLIG1 TSPAN14 TTC38 TUBB3 TUBB4B TYMS UBA6 UBA7 UBE2R2 UBE2Z UBTF UCHL3 UFL1 UGP2 UNC13D UQCC2 UQCRC1 UQCRC2 USE1 USP4 VCAN VCP VCPKMT VPS13A VPS45 WBP2 WDR26 WDR82 XPNPEP3 XPO7 YARS2 YES1 ZPR1
Column: 13073_2025_1465_MOESM3_ESM.xlsx-Table_S6b-Table_S6b_A_list_of_genes_whose_expression_is_associated_with_prognosis_based_on_transcriptomic_data

Genes (94): ACTA2 ADPGK AHCYL1 ARF6 ARHGDIB ATP6V1B2 BAG5 BST1 CDC42BPB CNN2 COMT CRYL1 CTSH CTSZ CTTN CTTNBP2NL CYB5A CYP27A1 DCN DDOST DHCR7 DHRS4 DHX29 FADD FAF1 FERMT3 GALK1 GPX1 GRB2 HSP90B1 IDH2 IL4I1 INPP5A INTS10 ISG20 ITGB2 LAMA4 LAMB2 LGALS9 LPA LRRC1 LZTR1 MANBA MARCHF5 MME MRC2 MSRA MYH11 NAA20 NCF4 NCKAP1 NEMF NUP188 PARVG PDIA4 PEX11B PIR PLD3 PPIL2 PPM1A PPP2R2A PPP2R5D PRDX4 PTPN2 PTPN6 PTPN9 RAB14 RCOR1 REEP6 RHOC RMND1 SACK1F SCFD1 SERPINF1 SIN3A SLC25A1 SMPDL3B SPECC1L SRP54 STAT5A STK38L SURF6 TJP2 TNFAIP8 TRAPPC6B TRMT5 TSLIG1 TSPAN14 UBA7 UCHL3 UNC13D UQCRC1 USP4 VCAN
Column: 13073_2025_1465_MOESM3_ESM.xlsx-Table_S6c-Table_S6c_A_list_of_genes_whose_expression_shown_prognostic_power_in_both_proteomic_and_transcriptomic_data

Genes (725): ABCE1 ABCF3 ABHD10 ABI1 ACAD9 ACADM ACADVL ACAT1 ACLY ACO2 ACOT9 ACP1 ACTB ACTN1 ACTR1A ACTR3 ACYP1 ADH5 ADK AFG3L2 AGL AHCY AHNAK AHSG AK1 AK3 AK4 AKR1A1 AKR1B1 AKR7A2 ALDH16A1 ALDH18A1 ALDH1A2 ALDH1L1 ALDH2 ALDH3A2 ALDH4A1 ALDOA ANP32B ANP32E ANXA2 ANXA4 ANXA7 AP2A1 AP2A2 AP2M1 AP2S1 AP3B1 APEH APEX1 API5 APMAP APRT ARAP1 ARCN1 ARF3 ARF6 ARHGDIB ARHGEF1 ARHGEF6 ARL2 ARL3 ARL6IP5 ARL8A ARPC1A ARPC2 ARPC3 ARPC4 ARPC5L ASCC2 ATAD3A ATIC ATL2 ATL3 ATP1A3 ATP1B1 ATP6V1B2 ATP6V1H ATXN10 B2M BAG3 BAG6 BAX BDH2 BLMH BSG BUB3 C1QBP C5 CA2 CACYBP CAD CAMK2G CAND1 CANX CAP1 CAPN2 CAPRIN1 CAPZA1 CAPZA2 CAPZB CAV1 CCAR2 CCDC6 CCS CD47 CD82 CD9 CDC37 CDC73 CDH1 CDIPT CDK11B CFL1 CHMP3 CHP1 CISD2 CIZ1 CLIC1 CLTC CMPK1 CNDP2 CNIH4 CNPY2 COMTD1 COPB1 COPE COPS4 COPS5 COPS8 CORO1A COX4I1 CPSF7 CRK CRYAB CS CSE1L CSNK1A1 CSNK2A1 CSNK2A2 CTBP1 CTNNA1 CTSL CTTN CUL3 CYB5R1 CYB5R3 CYC1 CYCS CYFIP2 CYRIA DAD1 DARS2 DBI DBNL DCTN2 DDOST DDT DDX1 DDX17 DDX21 DDX23 DDX39B DDX3X DDX6 DECR1 DHRS7 DHX15 DHX9 DLAT DLST DNAJC11 DNAJC9 DNM1L DNPEP DPM1 DPP3 DRAP1 DRG1 DSP DUSP3 DYNC1H1 ECHS1 EEA1 EEF1B2 EEF1D EGFR EHD1 EIF2A EIF2B5 EIF2S1 EIF2S2 EIF2S3 EIF3CL EIF3D EIF3E EIF3F EIF3H EIF3I EIF4A3 EIF5 EIF5A EIF5B EIF6 ELAVL1 EML2 EML4 ENO1 ENOPH1 EPHX1 EPRS1 EPS15L1 ERAP1 ERH ERLIN1 ERLIN2 ERP44 ESD ESYT1 ESYT2 ETF1 FABP5 FADD FAF1 FAM114A1 FAM3C FDPS FH FKBP1A FKBP9 FLNB FLOT1 FSCN1 FTH1 FUS GALE GANAB GAPDH GART GBP1 GCDH GCLM GDI2 GGH GHITM GIMAP4 GLO1 GLOD4 GLRX GLRX3 GLS GMPS GNAI3 GNG10 GNPDA1 GOSR2 GOT1 GOT2 GPI GPS1 GPX1 GRB2 GRHPR GSN GSS GSTK1 GUSB H2BC12 H4C16 HACD3 HADHA HADHB HDHD2 HIBADH HINT1 HLA-A HLA-C HLA-DPA1 HLA-DRA HLA-DRB1 HMGB1 HNRNPA0 HNRNPD HNRNPH1 HNRNPH2 HNRNPK HNRNPL HNRNPM HNRNPR HNRNPUL1 HP1BP3 HSBP1 HSD17B12 HSD17B4 HSP90AA1 HSPA2 HSPA9 HSPBP1 HSPD1 HSPE1 HYOU1 IARS2 IDH3A IDH3B IER3IP1 IFI35 IFIT3 ILF2 ILF3 IMMT IMPA1 IMPDH2 INPP1 IPO5 IPO7 IPO9 IQGAP1 IST1 ITIH2 JAGN1 JUP KATNAL2 KHDRBS1 KHSRP KIF5B KLC1 KPNA3 KPNB1 KRT14 KRT16 KRT5 KRT6A KRT6B KRT75 KTN1 LACTB2 LAMA3 LAMP1 LAMTOR4 LAP3 LCP1 LDHA LDHB LGALS3 LMAN2 LMNB2 LNPEP LONP1 LPCAT3 LRPPRC LRRC47 LRRC57 LYPLA1 MAGT1 MAN2A1 MAP2K2 MAPK1 MAPRE1 MCM4 MDH2 ME2 MIF MLEC MOGS MON2 MOV10 MRPL19 MRPS2 MRPS34 MTCH2 MTHFD1 MTPN MTX1 MVD MVP MYBBP1A MYG1 MYH14 MYH9 MYL12B MYL6 MYO1C MYOF NAA16 NACA NAMPT NANS NCBP1 NDRG1 NDRG3 NDUFA10 NDUFA5 NDUFA9 NDUFB9 NDUFS2 NDUFS3 NIBAN2 NIPSNAP3A NIT2 NME1 NNT NOP2 NPEPPS NSDHL NSFL1C NT5C NUCLEOLIN NUDT21 NUDT5 NUMA1 NUTF2 OLA1 OPA1 OSBPL8 OSGEP OTUB1 PA2G4 PABPC1 PABPC4 PABPN1 PACS1 PACSIN2 PAFAH1B1 PAFAH1B2 PAIP1 PAK2 PALLD PARP1 PCYOX1 PCYT1A PDCD6 PDCD6IP PDHA1 PDIA3 PDIA4 PDIA5 PDIA6 PDLIM7 PDXK PEF1 PFDN2 PFKL PFKP PFN1 PGAM1 PGM2 PHB2 PIP4K2A PKM PKP1 PLAA PLEC PLXNB2 PML PMVK PNP PON2 PPA1 PPCS PPIB PPIH PPIL3 PPME1 PPP1CA PPP1R7 PPP2R2A PPP2R5E PPP3CA PPP5C PRDX5 PRDX6 PRMT1 PRPF19 PRPSAP1 PSAT1 PSMA1 PSMA5 PSMB8 PSMB9 PSMC1 PSMC2 PSMC3 PSMC4 PSMC5 PSMD12 PSMD14 PSMD3 PSMD5 PSMD8 PSMD9 PSMF1 PSPC1 PTBP1 PTGES2 PTGES3 PTK2B PTPN1 PTPRC PURA PYGL QDPR RAB11B RAB13 RAB14 RAB18 RAB1A RAB1B RAB21 RAB22A RAB27A RAB2A RAB3GAP2 RAB4B RAB6A RAB7A RAD23B RALY RAN RANBP1 RAP1B RAP1GDS1 RAP2A RBM14 RBMX RCC1 RCC2 RDH11 RECQL RER1 REXO2 RHEB RHOG RMDN1 RNH1 RNPEP RO60 RPA2 RPE RPL23 RPL27A RPL5 RPL6 RPL7 RPL8 RPL9 RPLP2 RPRD1B RPS20 RPS4X RPS8 RPSA RRAGA RRAGC RTCB RUFY1 S100A12 S100A2 S100A8 S100A9 SAMHD1 SAMM50 SAR1A SAR1B SCAMP3 SCCPDH SCFD1 SCPEP1 SDHB SEC11A SEC13 SEC24C SELENOT SEPTIN8 SEPTIN9 SERPINB9 SET SETD3 SF3B1 SF3B3 SF3B5 SFN SFPQ SH3BGRL3 SH3PXD2A SIGMAR1 SLC25A1 SLC25A13 SLC25A24 SLC25A3 SLC25A4 SLC35A4 SMAP1 SNAPIN SND1 SNRNP200 SNRPA1 SNRPB SNRPD1 SNX1 SPCS3 SPR SPTBN1 SRA1 SRI SRM SRP68 SRP9 SRPRA SRSF1 SRSF2 SRSF7 SSB SSR1 STIM1 STK26 STOML2 STT3A STT3B STXBP2 SUB1 SUCLA2 SUMO3 SYNCRIP TACC1 TALDO1 TAP1 TAP2 TAPBP TAX1BP3 TBC1D17 TBL1XR1 TCIRG1 TFG TFRC TGFBI THOC2 THOP1 TIMM44 TIMM8A TIPRL TJP1 TLN1 TM9SF2 TMCO1 TMED4 TMED9 TMEM43 TMEM63B TMOD1 TMOD3 TMTC3 TMX1 TNC TNPO3 TOR1B TPD52L2 TPI1 TPT1 TRIM28 TSN TSPO TTLL12 TUBB TUBB3 TUBB6 TWF1 TXN TXNDC12 TXNDC17 TXNL1 TYMP U2AF1 U2AF2 UBA1 UBA2 UBA3 UBA6 UBE2D3 UBE2L3 UBE2M UBE2N UBE2V1 UBE2V2 UBE3C UBQLN1 UBXN1 UCK2 UGGT1 UMPS UNC45A UPF1 UQCR10 USO1 USP14 USP39 USP5 VCL VCP VDAC1 VDAC2 VDAC3 VPS13A VPS16 VPS26A VPS29 VPS35 VPS4B WASF2 WDR1 WDR82 WFS1 XPNPEP1 XPO1 XPOT XRCC5 XRCC6 YKT6 YWHAB YWHAE YWHAG YWHAH YWHAQ YWHAZ ZMPSTE24 ZPR1
Column: 13073_2025_1465_MOESM3_ESM.xlsx-Table_S7-Table_S7_A_list_of_the_overlapping_genes_in_both_copy_number_alterations_CNAs_cis-affected_mRNAs_and_cis-affected_proteins

Genes (18): CDKN2A CREBBP EP300 FAT1 FAT2 FAT4 FBXW7 KMT2C KMT2D LRP1B NFE2L2 NOTCH1 NSD1 PIK3CA PTEN RNF213 TP53 ZNF750
Column: 13073_2025_1465_MOESM3_ESM.xlsx-Table_S8-Table_S8_Linear_regression_model_between_metabolites_and_somatic_mutations_in_ESCC

Paper: PMC12057037
